Paper: PMC7882738
Source: Rummagene, which extracts columns of genes from supplementary tables. Genes are given as human symbols even where the study used another organism, and not in the table's order.

Column: Table_1.DOCX-0-Unnamed_0
Caption: our ChIP-seq data indicates that PATZ1 binds to promoter regions of various HDAC genes (**Supplementary Table 4**)  List of HDAC isoforms enriched in PATZ1 ChIP-Seq analysis  Click here for additional data file
Genes (13): CAV2 CCL20 BAX POP5 PERP EIF3F RAC2 CDKN1B CDH2 CMPK1 PATZ1 CRIP2 TBX21

Column: Table_1.DOCX-2-Gene_Name
Genes (46): ACOT11 RCOR3 CLDN7 SALL3 NR2F1 NUCKS1 TGIF1 SHD IFT52 SSTR5 CRELD2 CNOT8 ADGRL1 ARID3A HES1 DPYSL4 TFCP2L1 HOXD13 PARP2 CHD3 NOTCH4 JUND UBL3 CLDN22 NAPA HSPG2 ANP32B KMT2A ST3GAL2 IL4I1 CCDC92 SP1 KCNIP3 CGRRF1 MZT2A AP5Z1 EFCAB5 MRM1 WDTC1 PHF19 CDKN1B UBE2Q1 SPRED2 MB TBC1D13 VDAC3

Column: Table_1.DOCX-3-Gene_Name
Genes (6): HDAC2 HDAC5 HDAC7 HDAC11 HDAC9 HDAC1
